Paper: PMC11842552
Gene lists read by software from the paper's tables and supplementary files (Rummagene). Names were converted to human gene symbols, whatever the organism studied; row order is not kept.

Column: 41467_2025_56585_MOESM4_ESM.xlsx-Figure_5_h-Protein
Genes (9): ALDH3A2, ALDH6A1, ALDH5A1, ALDH1A1, ALDH2, ALDH9A1, ALDH8A1, ALDH4A1, ALDH1L1
